Paper: PMC8385350
Source: Rummagene, which extracts columns of genes from supplementary tables. Genes are given as human symbols even where the study used another organism, and not in the table's order.

Column: bsr-41-bsr20211532.nxml--Name
Caption: S7. According to analysis by software Cytoscape, the top ten hub proteins were listed (**Table 3**)  Top ten hub proteins in PPI network based on degree valueRPS16RPS11RPS3RPS17RPS15ARPS15RPS27ARPS23RPS14RPL19
Genes (10): RPL19, RPS16, RPS27A, RPS17, RPS15A, RPS11, RPS14, RPS3, RPS23, RPS15
